Paper: PMC7387181
Gene lists read by software from the paper's tables and supplementary files (Rummagene). Names were converted to human gene symbols, whatever the organism studied; row order is not kept.

Column: nihms-1596689.nxml--Gene
Caption: SREBF1 was measured by q-PCR. The primer sequences and product information are shown in **Table 2**  Quantitative real-time PCR primers for lipid transport and metabolism related genes and house-keeping gene TBPFatty acid transport/uptakeLIPELPLPNPLA2ANGPTL3ANGPTL4ANGPTL8CD36GOT2FABP4Fatty acid oxidationPRKAA1PPARAFatty acid accumulation/esterificationFASNACADMSCDDGAT1PLIN1PLIN2PPARGSREBF1
Genes (19): ACADM, ANGPTL3, ANGPTL4, ANGPTL8, CD36, DGAT1, FABP4, FASN, GOT2, LIPE, LPL, PLIN1, PLIN2, PNPLA2, PPARA, PPARG, PRKAA1, SCD, SREBF1
